Gene lists read by software from the paper's tables and supplementary files (Rummagene). Names were converted to human gene symbols, whatever the organism studied; row order is not kept.

Genes (24): ANG ATF1 BRF2 CDK8 DLGAP5 ELF2 ERCC1 GAB1 HK2 HMGA2 HMGN5 IGFBP3 KLF17 LDHA MAP7 PDK1 PHF10 RDX RSU1 SETDB1 SMAD2 SPIN1 TWIST1 ZEB1
Column: main.nxml-Table_1-MIR-409_TARGET_GENE

Paper: PMC11087923
